Paper: PMC10056885
Source: Rummagene, which extracts columns of genes from supplementary tables. Genes are given as human symbols even where the study used another organism, and not in the table's order.

Column: ijms-24-05561.nxml--Isozyme
Caption: phenotypes of the associated diseases and expression changes of each AK isozyme listed in **Table 1**  Phenotypes of associated diseases and expression changes in each AK isozymeAK1AK2AK3AK4AK5AK6AK7AK8AK9
Genes (9): AK7, AK4, AK6, AK9, AK5, AK1, AK3, AK8, AK2
